Paper: PMC6659527
Source: Rummagene, which extracts columns of genes from supplementary tables. Genes are given as human symbols even where the study used another organism, and not in the table's order.

Column: IJPC-25-421.nxml--Caregiver_ID
Caption: General characteristics of the study participants are shown in **Table 1**  General characteristics of the study groupC1C2C3C4C5C6C7C8C9C10C11C12C13C14C15C16C17C18C19C20C21C22C23C24
Genes (13): C3, C5, NUCLEOLIN, C4A, C9, PLAC8, C12orf57, SUPT20H, C7, C2, BBS9, TBL1XR1, C6
